Paper: PMC10090260 (part 4 of 4)
Source: Rummagene, which extracts columns of genes from supplementary tables. Genes are given as human symbols even where the study used another organism, and not in the table's order.

Column: 13205_2023_3518_MOESM2_ESM.xlsx-Supplementary_Table_S12-Supplementary_Table_S12-_Drug_Target_Interaction_Network_Results
Genes (50): S100A8, IRAK3, S100A12, SERPINA3, GCA, NOD2, PTGR2, ITGB2, APOL1, ITGA5, AOX1, PLAT, IKBKE, CES1, JUN, S100A7, POLI, KCNJ2, ASS1, CFH, C1S, NUCB2, MARCO, FGG, PLA2G4A, POLK, RBP4, TUBA1A, PTGER2, CTSS, HSD17B2, S100A9, EREG, NFKB1, CYP27B1, FOS, KCNH2, TNFAIP6, C5, C1R, TYMP, FGB, P4HA1, TRDMT1, PDK4, CFB, FGA, STK17A, XDH, PPAT
